Paper: PMC5228096
Gene lists read by software from the paper's tables and supplementary files (Rummagene). Names were converted to human gene symbols, whatever the organism studied; row order is not kept.

Column: 12890_2016_356_MOESM2_ESM.xls-list_of_genes-Symbol; 12890_2016_356_MOESM2_ESM.xls-list_of_genes-RNA-Seq_test_id
Genes (44): TNRC18 HPRT1 BCL11B SERPINE1 SLC6A4 ADAM23 MMP9 COL1A2 CCN4 CTNNA1 PDPR FGG VPS13B MMP7 PGK1 LAMA3 COL17A1 ANKRD1 ACTG1 SPP1 MMP19 PLA2G2A SERPIND1 DHX16 COL1A1 WNT2 ADAM33 TBP CXCL2 GUSB POLR2A MMP1 PPBP KRT14 POSTN CXCL13 FOS ACTA2 WNT10A IFNG CAV1 CLTC PHYHIP ITLN1

Column: 12890_2016_356_MOESM2_ESM.xls-nanostring_validation-Symbol; 12890_2016_356_MOESM2_ESM.xls-nanostring_validation-RNA-Seq_test_id
Genes (35): PHYHIP MMP19 COL1A2 FOS CXCL13 COL1A1 WNT10A CXCL2 BCL11B SPP1 CAV1 PLA2G2A VPS13B WNT2 ANKRD1 FGG IFNG CTNNA1 PDPR KRT14 SLC6A4 POSTN ADAM23 COL17A1 MMP9 PPBP ADAM33 MMP7 SERPINE1 LAMA3 TNRC18 CCN4 MMP1 ITLN1 SERPIND1

Column: 12890_2016_356_MOESM2_ESM.xls-nanostring_validation-Gene_Name_FF_nanostring; 12890_2016_356_MOESM2_ESM.xls-nanostring_validation-Gene_Name_FFPE_nanostring
Genes (34): ADAM23 PPBP CCN4 PLA2G2A CXCL2 COL1A2 PHYHIP WNT2 TNRC18 FGG CAV1 ADAM33 FOS SPP1 MMP1 BCL11B SERPIND1 COL1A1 SLC6A4 ANKRD1 COL17A1 WNT10A POSTN KRT14 MMP7 IFNG MMP19 CXCL13 PDPR CTNNA1 ITLN1 VPS13B MMP9 SERPINE1

Column: 12890_2016_356_MOESM2_ESM.xls-Summary_of_validation-Discrodant
Genes (10): ITLN1 TNRC18 IFNG BCL11B PDPR KRT14 VPS13B ADAM33 PPBP PHYHIP

Column: 12890_2016_356_MOESM2_ESM.xls-Summary_of_validation-Data_set_specific_genes
Genes (10): COL1A1 COL1A2 FGG MMP9 FOS MMP1 WNT2 ADAM23 SERPIND1 CCN4
